Paper: PMC8267866
Gene lists read by software from the paper's tables and supplementary files (Rummagene). Names were converted to human gene symbols, whatever the organism studied; row order is not kept.

Column: Table_1.xls-Sheet1-Table_S1_The_60_ferroptosis-related_genes_used_in_this_study
Caption: of 60 FRGs utilized in this study were obtained from the previous literature ( **Supplementary Table 1**)  Click here for additional data file
Genes (60): ACO1 TFRC CISD1 PHKG2 STEAP3 GCLM PTGS2 GLS2 TP53 ACSF2 PEBP1 SLC1A5 NFE2L2 ACSL3 KEAP1 CARS1 EMC2 G6PD ALOX12 NOX1 FANCD2 CS CBS AKR1C3 ALOX5 GOT1 NFS1 GCLC HMGCR MT1G SLC7A11 DPP4 CHAC1 HSPB1 HSBP1 SQLE GPX4 RPL8 NCOA4 CD44 SAT1 IREB2 FDFT1 ZEB1 FTH1 ATP5MC3 AKR1C2 FADS2 ACSL4 ACACA ALOX15 ABCC1 GSS AIFM2 AKR1C1 LPCAT3 CRYAB HMOX1 PGD NQO1

Column: Table_2.xls-Sheet1-Unnamed_2
Caption: The relevant gene set file of GSEA analysis used in ssGSEA is provided in **Supplementary Table 2**  Click here for additional data file
Genes (28): IDO1 CD2 IFNG CXCL10 CCL5 BTLA CD1A CCL16 CMA1 BACH2 GPR146 KLRC1 EVI2B CD40 CLEC4C IL12RB2 CCL17 CD83 VSIR PDCD1 HLA-E DDX4 PRF1 CD8A ITM2C B2M CD4 PMCH

Column: Table_2.xls-Sheet1-Unnamed_3
Caption: The relevant gene set file of GSEA analysis used in ssGSEA is provided in **Supplementary Table 2**  Click here for additional data file
Genes (26): TMPRSS6 HSD17B11 LAMP3 CD68 LAG3 CD226 TBX21 CD274 HLA-A CD19 KLRF1 CD58 SELP IFIT1 TPO PLAT BANK1 CD38 VSIR CXCL13 LAIR2 CCL22 MS4A2 CXCR3 GZMA CD1E

Column: Table_2.xls-Sheet1-Unnamed_4
Caption: The relevant gene set file of GSEA analysis used in ssGSEA is provided in **Supplementary Table 2**  Click here for additional data file
Genes (23): TGFBR2 CD70 CD160 HLA-C IFIT2 CTSC TPSAB1 AHR CD27 CTLA4 CLEC5A LGALS9 CD8B KDM6B CCL1 BLK THEMIS2 CXCR5 CD209 GZMB CCND1 TAP1 SMAD2

Column: Table_2.xls-Sheet1-Unnamed_5
Caption: The relevant gene set file of GSEA analysis used in ssGSEA is provided in **Supplementary Table 2**  Click here for additional data file
Genes (18): CXCL2 CXCR6 LAPTM4B IL3RA IFIT3 ICOSLG MEGF9 CD28 PDCD1LG2 TNFRSF9 CCL13 BTLA GLYR1 CD244 CXCL10 LGMN STAT4 CYBB

Column: Table_2.xls-Sheet1-Unnamed_6
Caption: The relevant gene set file of GSEA analysis used in ssGSEA is provided in **Supplementary Table 2**  Click here for additional data file
Genes (16): CD79A FUCA1 TFRC CXCL13 CD40LG IRF7 CD38 HLA-DQB1 PLAUR ICOS MNDA CCL14 GATA3 NECTIN3 SLAMF1 CD274

Column: Table_2.xls-Sheet1-Unnamed_7
Caption: The relevant gene set file of GSEA analysis used in ssGSEA is provided in **Supplementary Table 2**  Click here for additional data file
Genes (17): ICOS CD79B AIM2 F5 TNFSF14 CXCL9 IL26 HLA-DQB2 CD80 CTLA4 IL12RB2 NLRP12 GPNMB IRF8 ISG20 TGFBR3 RNF145

Column: Table_2.xls-Sheet1-Unnamed_8
Caption: The relevant gene set file of GSEA analysis used in ssGSEA is provided in **Supplementary Table 2**  Click here for additional data file
Genes (16): PADI4 TIGIT GNLY MX1 HS3ST2 HLA-DQA2 PDCD1LG2 NETO2 HAVCR2 FCRL1 TNFSF15 SLAMF1 IL11RA LILRA4 MMP7 LTA

Column: Table_2.xls-Sheet1-Unnamed_9
Caption: The relevant gene set file of GSEA analysis used in ssGSEA is provided in **Supplementary Table 2**  Click here for additional data file
Genes (16): FCRL3 CSF2 TNFSF18 TIGIT ICAM1 ADAT2 LAG3 MX2 GZMB LGMN KLRD1 PHEX CCL11 TNFRSF18 HLA-DQA1 SELL

Column: Table_2.xls-Sheet1-Unnamed_10
Caption: The relevant gene set file of GSEA analysis used in ssGSEA is provided in **Supplementary Table 2**  Click here for additional data file
Genes (15): RSAD2 HLA-A PLD4 TNFRSF25 MX2 IRF4 LAIR1 IL4I1 HVCN1 IFNG TNFSF4 CD70 TRANK1 CHST2 MMP9

Column: Table_2.xls-Sheet1-Unnamed_11
Caption: The relevant gene set file of GSEA analysis used in ssGSEA is provided in **Supplementary Table 2**  Click here for additional data file
Genes (14): CTLA4 TNFSF9 TNFRSF4 CXCL9 PTCRA IL33 TM4SF19 TNFSF8 RALGPS2 IL12A TNFSF10 HLA-DMA PRKCQ TIGIT

Column: Table_2.xls-Sheet1-Unnamed_12
Caption: The relevant gene set file of GSEA analysis used in ssGSEA is provided in **Supplementary Table 2**  Click here for additional data file
Genes (9): TNFRSF8 ANXA1 HLA-DOB FCRL5 ICOSLG CXCL12 IL12B TNFSF9 NFE2L3

Column: Table_2.xls-Sheet1-Unnamed_13
Caption: The relevant gene set file of GSEA analysis used in ssGSEA is provided in **Supplementary Table 2**  Click here for additional data file
Genes (8): IRF1 TNFRSF9 SIRPG KIR3DL1 HLA-DRB1 CXCL10 TLR2 LIMA1

Column: Table_2.xls-Sheet1-Unnamed_14
Caption: The relevant gene set file of GSEA analysis used in ssGSEA is provided in **Supplementary Table 2**  Click here for additional data file
Genes (8): IL1R2 PRF1 BMPER LPXN HFE CD86 TNFSF14 PLA2G2D

Column: Table_2.xls-Sheet1-Unnamed_15
Caption: The relevant gene set file of GSEA analysis used in ssGSEA is provided in **Supplementary Table 2**  Click here for additional data file
Genes (7): ICOS STAT1 BMP8A PDCD1 ITGA2 HLA-B IL2RG

Column: Table_2.xls-Sheet1-Unnamed_16
Caption: The relevant gene set file of GSEA analysis used in ssGSEA is provided in **Supplementary Table 2**  Click here for additional data file
Genes (7): LAIR1 TBX21 HLA-DRB5 CXCL11 MX1 CCL5 HSDL2

Column: Table_2.xls-Sheet1-Unnamed_17
Caption: The relevant gene set file of GSEA analysis used in ssGSEA is provided in **Supplementary Table 2**  Click here for additional data file
Genes (6): IL21R TNFRSF8 HMOX1 HLA-DOA LCK HTATIP2

Column: Table_2.xls-Sheet1-Unnamed_18
Caption: The relevant gene set file of GSEA analysis used in ssGSEA is provided in **Supplementary Table 2**  Click here for additional data file
Genes (6): TNFSF15 FKBP1A HLA-DPB1 TRAF3IP3 IL17B CD276

Column: Table_2.xls-Sheet1-Unnamed_19
Caption: The relevant gene set file of GSEA analysis used in ssGSEA is provided in **Supplementary Table 2**  Click here for additional data file
Genes (6): TIRAP HLA-DRA TIGIT CD86 TNFRSF14 TNFRSF9

Column: Table_2.xls-Sheet1-Unnamed_20
Caption: The relevant gene set file of GSEA analysis used in ssGSEA is provided in **Supplementary Table 2**  Click here for additional data file
Genes (5): IDO2 MAL CCR8 ILF2 IL33

Column: Table_2.xls-Sheet1-Unnamed_21
Caption: The relevant gene set file of GSEA analysis used in ssGSEA is provided in **Supplementary Table 2**  Click here for additional data file
Genes (5): LILRB1 PTGES CX3CR1 LTA CD276

Column: Table_2.xls-Sheet1-Unnamed_22
Caption: The relevant gene set file of GSEA analysis used in ssGSEA is provided in **Supplementary Table 2**  Click here for additional data file
Genes (6): DOK2 SLC35F2 TNFRSF12A CD40 HLA-F CCR8

Column: Table_2.xls-Sheet1-Unnamed_23
Caption: The relevant gene set file of GSEA analysis used in ssGSEA is provided in **Supplementary Table 2**  Click here for additional data file
Genes (6): IL21R CD6 TNFRSF4 TNFSF12 HLA-G SCARB1

Column: Table_2.xls-Sheet1-Unnamed_24
Caption: The relevant gene set file of GSEA analysis used in ssGSEA is provided in **Supplementary Table 2**  Click here for additional data file
Genes (6): CSF3 PAG1 CD14 TNFSF14 AHCYL1 HLA-DMB

Column: Table_2.xls-Sheet1-Unnamed_25
Caption: The relevant gene set file of GSEA analysis used in ssGSEA is provided in **Supplementary Table 2**  Click here for additional data file
Genes (6): HLA-DPA1 SOCS2 BLNK HHLA2 TNFSF4 LAX1

Column: Table_2.xls-Sheet1-Unnamed_26
Caption: The relevant gene set file of GSEA analysis used in ssGSEA is provided in **Supplementary Table 2**  Click here for additional data file
Genes (5): IFIT3 ETV7 BMP3 CD244 PLEK

Column: Table_2.xls-Sheet1-Unnamed_27
Caption: The relevant gene set file of GSEA analysis used in ssGSEA is provided in **Supplementary Table 2**  Click here for additional data file
Genes (5): BCL2L1 CD274 CX3CL1 RETNLB PIK3CD

Column: Table_2.xls-Sheet1-Unnamed_28
Caption: The relevant gene set file of GSEA analysis used in ssGSEA is provided in **Supplementary Table 2**  Click here for additional data file
Genes (5): RRAGB BMP5 SLAMF1 HAVCR2 IFIT2

Column: Table_2.xls-Sheet1-Unnamed_29
Caption: The relevant gene set file of GSEA analysis used in ssGSEA is provided in **Supplementary Table 2**  Click here for additional data file
Genes (5): ISG15 CXCR2 ACSL4 XCL1 CD27

Column: Table_2.xls-Sheet1-Unnamed_30
Caption: The relevant gene set file of GSEA analysis used in ssGSEA is provided in **Supplementary Table 2**  Click here for additional data file
Genes (5): CHRNA6 OAS2 GPR171 TNFRSF10D BTLA

Column: Table_2.xls-Sheet1-Unnamed_31
Caption: The relevant gene set file of GSEA analysis used in ssGSEA is provided in **Supplementary Table 2**  Click here for additional data file
Genes (5): BATF BMP2 LGALS9 XCL2 REL

Column: Table_2.xls-Sheet1-Unnamed_32
Caption: The relevant gene set file of GSEA analysis used in ssGSEA is provided in **Supplementary Table 2**  Click here for additional data file
Genes (5): TMIGD2 CXCL14 TBX21 OAS3 LAX1

Column: Table_2.xls-Sheet1-Unnamed_33
Caption: The relevant gene set file of GSEA analysis used in ssGSEA is provided in **Supplementary Table 2**  Click here for additional data file
Genes (5): CD2 CCL28 CD44 ADPRH CD28

Column: Table_2.xls-Sheet1-Unnamed_34
Caption: The relevant gene set file of GSEA analysis used in ssGSEA is provided in **Supplementary Table 2**  Click here for additional data file
Genes (5): PPARG CXCL3 TNFRSF4 CD53 CD48

Column: Table_2.xls-Sheet1-Unnamed_35
Caption: The relevant gene set file of GSEA analysis used in ssGSEA is provided in **Supplementary Table 2**  Click here for additional data file
Genes (5): ANKRD10 BMP6 TNFRSF25 KLHL6 BST2

Column: Table_2.xls-Sheet1-Unnamed_36
Caption: The relevant gene set file of GSEA analysis used in ssGSEA is provided in **Supplementary Table 2**  Click here for additional data file
Genes (5): CD274 CCL21 OAS1 CD40LG SLAMF6

Column: Table_2.xls-Sheet1-Unnamed_37
Caption: The relevant gene set file of GSEA analysis used in ssGSEA is provided in **Supplementary Table 2**  Click here for additional data file
Genes (5): NOX1 CD40 CXCL9 ADORA2A CASP1

Column: Table_2.xls-Sheet1-Unnamed_38
Caption: The relevant gene set file of GSEA analysis used in ssGSEA is provided in **Supplementary Table 2**  Click here for additional data file
Genes (5): CCL23 LY75 VTCN1 SIT1 PLA2G2A

Column: Table_2.xls-Sheet1-Unnamed_39
Caption: The relevant gene set file of GSEA analysis used in ssGSEA is provided in **Supplementary Table 2**  Click here for additional data file
Genes (5): NPTN CD160 IL6 IFIT1 TNFRSF4

Column: Table_2.xls-Sheet1-Unnamed_40
Caption: The relevant gene set file of GSEA analysis used in ssGSEA is provided in **Supplementary Table 2**  Click here for additional data file
Genes (5): CD44 TNFRSF18 CD79A IFITM3 SSTR3

Column: Table_2.xls-Sheet1-Unnamed_41
Caption: The relevant gene set file of GSEA analysis used in ssGSEA is provided in **Supplementary Table 2**  Click here for additional data file
Genes (5): IL1RN CD247 IL17RD TNFSF18 GRSF1
